Gene lists read by software from the paper's tables and supplementary files (Rummagene). Names were converted to human gene symbols, whatever the organism studied; row order is not kept.

Genes (12): ANLN ATAD2 AURKA CCNF CDC25A EHMT2 FANCI FOXM1 GAPDH NCAPG NUSAP1 RAC1
Column: ott-11-6947.nxml--Gene_symbol
Caption: centrality were used to evaluate the top 15 significant genes in the PPI network (**Table 6**)  Top 15 genes evaluated by subgraph centrality, betweenness centrality, and degree centrality in the PPI networkGAPDHEHMT2CCNFAURKARAC1NCAPGINSREIF4A2SYNCRIPCDC25AHIST1H4DILF3TMPOGTPBP4CALCA

Genes (15): AURKA CCNF CDC25A EHMT2 EIF4A2 FOXM1 GAPDH GTPBP4 H4C4 ILF3 INSR NCAPG PPARGC1A RAC1 SYNCRIP
Column: ott-11-6947.nxml--Gene_name

Genes (15): ANLN ATAD2 AURKA CCNF CDC25A EHMT2 FANCI FOXM1 GAPDH GTPBP4 ILF3 NCAPG NUSAP1 PCLAF RAC1
Column: ott-11-6947.nxml--Gene_name_1

Genes (15): AURKA CALCA CCNF CDC25A EHMT2 EIF4A2 GAPDH GTPBP4 H4C4 ILF3 INSR NCAPG RAC1 SYNCRIP TMPO
Column: ott-11-6947.nxml--Gene_name_2

Paper: PMC6199211
